Gene lists read by software from the paper's tables and supplementary files (Rummagene). Names were converted to human gene symbols, whatever the organism studied; row order is not kept.

Genes (7): JUN, VEGFA, AKT1, MAPK3, TNF, STAT3, MMP9
Column: 8860321.f1.docx-0-Gene_symbol
Caption: Supplement Table 1: the introduction to the hub genes based on GeneCards  Click here for additional data file

Paper: PMC10590272
